Paper: PMC7574433
Gene lists read by software from the paper's tables and supplementary files (Rummagene). Names were converted to human gene symbols, whatever the organism studied; row order is not kept.

Column: 12014_2020_9303_MOESM3_ESM.xlsx-Additional_file_3-Unnamed_2
Caption: and 54 were downregulated (Fig. 2b) and full results are listed in Additional file **3**  Additional file 3. Proteins with significantly changed expression levels (adj. P-value < 0.05) between Vpost and V1m time points
Genes (63): CD14, PFN1, ACTG1, ANXA1, S100A6, KRT1, AGR2, KRT13, NAGK, MUC5AC, ALDH3A1, H3C15, SERPINA1, ENO1, TPI1, ALB, HSP90B1, S100A4, H4C1, KRT4, H2AC18, CST5, GSTP1, ACTB, KRT5, PRSS8, TUBA1B, EEF1A1, KRT9, RPL18, ACTC1, NAP1L4, HSPA1B, RPS27A, KRT77, PRDX1, KRT14, KRT7, RAB11B, YWHAB, SLC25A3, PPIA, ATP5F1B, SNRPD3, PDIA3, NME2, CFL1, JUP, AQP5, KRT19, ANXA2, S100A9, JCHAIN, MYL6, PAFAH1B2, RAB27B, GAPDH, PKM, TGM2, TUBA4A, YWHAZ, SCIN, PPA1

Column: 12014_2020_9303_MOESM3_ESM.xlsx-Only_in_V0V1_or_V1VM_-_OLD-Unnamed_1; 12014_2020_9303_MOESM2_ESM.xlsx-Only_in_V0V1_or_V1VM_-_OLD-Unnamed_1; 12014_2020_9303_MOESM4_ESM.xlsx-Only_in_V0V1_or_V1VM_-_OLD-Unnamed_1
Genes (60): S100A9, RAB11B, KRT1, APOA1, ANXA2, S100A8, JCHAIN, YWHAZ, KRT14, TUBA1B, PRDX1, YWHAB, RPSA, RAB27B, H4C1, KRT4, KRT7, TPI1, PRTN3, ATP5F1B, KRT19, KRT5, JUP, ANXA1, ACTB, PDIA3, TGM2, CFL1, HSPA1B, S100A4, SCIN, MUC5AC, H2AC18, NME2, ENO1, PKM, MYL6, ALDH3A1, AQP5, GSTP1, PPIA, S100A6, ACTG1, TUBA4A, HSP90B1, RPS27A, KRT13, SNRPD3, GAPDH, KRT77, SLC25A3, AGR2, EEF1A1, PIGR, PFN1, PRSS8, H3C15, ACTC1, SERPINA1, ALB

Column: 12014_2020_9303_MOESM3_ESM.xlsx-Only_in_V0V1_or_V1VM_-_OLD-Unnamed_8; 12014_2020_9303_MOESM2_ESM.xlsx-Only_in_V0V1_or_V1VM_-_OLD-Unnamed_8; 12014_2020_9303_MOESM4_ESM.xlsx-Only_in_V0V1_or_V1VM_-_OLD-Unnamed_8
Genes (60): CALM1, KRT10, CCT8, VPS4B, MUCL1, PAFAH1B2, PGM1, SQOR, RAN, H1-0, GCHFR, DNPEP, PSMB9, HPR, PODXL, HBA1, ACY1, KRT78, H1-5, MCFD2, EEF1G, RPL22, PARK7, PEA15, LDHA, SUMO4, ARL3, ARPC5L, H2BC26, ATP6V1A, HNRNPD, PPIB, PFKP, LGALS3, ST3GAL1, SERPINA4, H2BC13, SMR3B, APRT, DERA, PRR27, MUC16, TUBB, SCGB1D1, KRT9, TXN, NHERF1, PEBP4, PPA1, HADHB, PSMA3, NAP1L4, CD14, KPRP, STIP1, LXN, GYG1, TCN1, DEFA1, HBB

Column: 12014_2020_9303_MOESM3_ESM.xlsx-Only_in_V0V1_or_V1VM_-_OLD-Unnamed_16; 12014_2020_9303_MOESM2_ESM.xlsx-Only_in_V0V1_or_V1VM_-_OLD-Unnamed_16; 12014_2020_9303_MOESM4_ESM.xlsx-Only_in_V0V1_or_V1VM_-_OLD-Unnamed_16
Genes (10): PAFAH1B2, CST5, NT5C, CNDP2, ST6GAL1, KRT6B, RPL18, PAM, DNPEP, PPA1

Column: 12014_2020_9303_MOESM3_ESM.xlsx-Surgery_variable_correlations-V0-V1; 12014_2020_9303_MOESM2_ESM.xlsx-Surgery_variable_correlations-V0-V1; 12014_2020_9303_MOESM4_ESM.xlsx-Surgery_variable_correlations-V0-V1
Genes (8): ALDH7A1, ADH5, DAG1, KRT6B, AZGP1, DEFA1, TPP1, ALDH1L1

Column: 12014_2020_9303_MOESM3_ESM.xlsx-Surgery_variable_correlations-V1-VF; 12014_2020_9303_MOESM2_ESM.xlsx-Surgery_variable_correlations-V1-VF; 12014_2020_9303_MOESM4_ESM.xlsx-Surgery_variable_correlations-V1-VF
Genes (35): CFHR1, CAPS, SLPI, H4C1, EEF1G, LGALS3, SYNCRIP, HP, ACTC1, HPR, ST6GAL1, TALDO1, LACRT, JCHAIN, IFIT3, CRYAB, AP1S1, SOD2, GPX1, NUCB2, PDIA4, PSMB2, AHCY, PEA15, GUK1, PSMD2, F2, CALML3, PPP2R2A, LSP1, TPP1, PGLS, FN1, MIF, KRT78

Column: 12014_2020_9303_MOESM2_ESM.xlsx-Additional_file_2-Unnamed_2
Caption: notably, the downregulated protein list included 49 immunoglobulin subunits. These are colored in Fig. **2**  Additional file 2. Proteins with significantly changed expression levels (adj. P-value < 0.05) between Vpre and Vpost time points
Genes (110): EEF1G, LXN, JUP, KRT1, NAP1L4, KRT4, TPI1, KRT5, GSTP1, ACTG1, PRTN3, PKM, KRT10, TUBB, H2BC13, NME2, ST6GAL1, ST3GAL1, DEFA1, SLC25A3, PSMA3, PPIA, HADHB, SCIN, MUC16, KRT7, MUC4, ARPC5L, PSMB9, RPSA, GDI1, HNRNPD, RPS27A, PODXL, ENO1, KRT19, CALM1, PRSS8, CD14, AQP5, NHERF1, SCGB1D1, H2AC18, RAN, PRDX4, MYL6, KRT13, PFN1, PEA15, HSP90B1, TCN1, OAF, ATP5F1B, ALDH3A1, ANXA1, LCP1, LDHA, HBA1, PSMB3, YWHAB, SERPINA1, PGM1, GYG1, ALB, TUBA1B, PDIA3, ACTC1, ACADM, GAPDH, H3C15, KRT14, JCHAIN, APRT, EEF1A1, TXN, VPS4B, S100A8, KRT77, KRT9, S100A9, SMR3B, CFL1, H4C1, KRT2, YWHAZ, LGALS3, CHID1, HSPA1B, GPX1, MCFD2, S100A6, SQOR, SNRPD3, RAB11B, ANXA2, TGM2, PIGR, KPRP, S100A4, H1-0, MUC5AC, PFKP, AGR2, PRDX1, RAB27B, ACTB, DERA, ARL3, TUBA4A, CCT8

Column: 12014_2020_9303_MOESM4_ESM.xlsx-Additional_file_4-Unnamed_4
Caption: expression levels in individual time points. According to our results, V1m expression levels of PDIA**4**  Additional file 4. Correlations between clinical variables and protein expression levels performed with Spearman's correlation. Listed are only proteins with Rho > 0.5 or < -0.5
Genes (13): ALDH7A1, CPPED1, PEBP1, RARRES1, APOB, RAC2, ACTC1, PSMB2, KRT6A, PEA15, FN1, ADH5, PDIA4
